Gene lists read by software from the paper's tables and supplementary files (Rummagene). Names were converted to human gene symbols, whatever the organism studied; row order is not kept.

Genes (11): AURKB WEE1 CHMP4B MASTL PPP1CB BUB1 CEP135 PRPF8 ANLN ACTN4 AURKA
Column: LSA-2020-00836_TableS1.xlsx-Sheet1-Gene_Name

Genes (9): PRPF8 AURKA ANLN CHMP4B GTSE1 WEE1 MASTL CEP135 BUB1
Column: LSA-2020-00836_TableS1.xlsx-Sheet1-Unnamed_2

Paper: PMC7756954
